Paper: PMC7895976
Source: Rummagene, which extracts columns of genes from supplementary tables. Genes are given as human symbols even where the study used another organism, and not in the table's order.

Column: 41467_2021_Article_21280.nxml--P
Caption: that combined the disease-diagnosis and taking of corresponding medications and treatments (Supplementary Tables 1, **2**)  Genome-wide significant SNPs associated with PUD in the UK Biobank1.9E−15PSCACCKBRMUC1MUC6GASTABOCDX2
Genes (7): ABO CDX2 MUC1 CCKBR PSCA MUC6 GAST

Column: 41467_2021_21280_MOESM7_ESM.xlsx-Supplementary_Data_5-Unnamed_1
Caption: Supplementary Data 5
Genes (292): FHIP1B VARS1 BTN1A1 PWWP2A H2BC17 PRSS16 H3C12 RORC VCAN HSPA1A DDR1 HLA-G H4C12 TRIM10 RNF123 URAD IRF5 H3C10 ZSCAN26 CARD9 ACAP3 H2AC4 PITPNM2 RPS27 DAP DNLZ S100A16 GNAI2 SRRT JTB H2BC13 MUCL3 TPPP MAML3 TRIM31 RNF186 MAB21L1 CCNY FKBPL NOTCH4 CRLF1 H2BC12 BTN3A2 ARL6IP4 MST1R SNAPC4 PPP3CA RBM6 AP2A2 PDE4B CRTC2 CAMKV OTUD3 AMN DDAH2 TRIM39-RPP21 ZNF322 LST1 PGBD1 SLC26A3 H4C1 H2AC11 SLC27A3 TNPO3 H2BC15 HLA-F TRIP6 UBE2W OR2B2 JRK C8orf89 H4C13 CA11 OR52W1 ZNF311 AGPAT1 PPT2 IER3 BTN2A2 H2BC5 JAK2 RTEL1 TTC1 TRIM26 RBM5 TMEM59L DLD H1-6 IL12RB2 H2BC11 INSL6 CCKBR DEPTOR ZGPAT HLA-DRB1 SLC39A1 OR52B2 PMPCA FUT2 NRG3 C1orf141 NKAPL H4C3 HLA-DRA OR2W1 HLA-DRB5 DVL1 SNX10 BTN2A1 TNFSF15 ACBD4 OR2H2 VARS2 H2AC17 UFSP1 P4HA2 SDK1 NICN1 ZBTB46 HLA-A MPHOSPH9 MICA PFN3 TCTA CPTP CHID1 CDX2 CNTNAP2 GMEB2 MICB NKX2-3 KLHL26 UBD HLA-DQA1 CACNA1S ZNF365 DAG1 ABO CYP21A2 MST1 RNF5 TSBP1 RPL41 AFF3 LYPD2 SLC38A3 CNGA4 RHOA FLOT1 NCR3 H2AC13 THEM6 ZSCAN9 HLA-DQB1 ZNF165 IZUMO1 RBFOX1 FCGR2A SLC22A3 PDLIM4 CRTC1 H3C2 LTB KLF7 SAPCD1 THRA HSPA6 VWA7 PLA2G2E S100A1 ZSCAN16 CEP72 NELFE SLURP1 ITGAL OGFOD2 TRAF3 BSN LY6K TRIM39 OR2J3 MON1A NTN5 H2AC16 ABT1 RASIP1 BTN3A1 H4C11 H2AC15 RAB5B H1-5 C4B TDRKH C11orf42 H2BC3 HFE CLIC1 CDK2 MTRFR H2AC6 ZSCAN31 UBA7 USP4 H1-1 RNF39 ACHE IL2RA OR2B6 TERF1 TRIM40 ZKSCAN4 SLC17A3 PBX2 PA2G4 PRRT1 PMEL TRAIP ZFP57 LAMA2 GNAT1 ARPP21 ADAMTS18 MUC6 INSL4 ZKSCAN3 H2AC12 MSH5 INTS11 TRIM27 SEMA3F PUS10 HLA-B ATF6B RPP21 MAST4 GTF2H4 IRAK1BP1 WNT3 PLCD3 EMSY PHIP H4C2 AMT H4C9 TNXB IL19 MAS1L CDSN PSORS1C1 HMGN4 HLA-C C4A HOXC4 KIF21B AIF1 NCAM1 TAS1R3 TRIM15 GPX1 PSCA C6orf15 HSPA1B MAMSTR SGCD PRRC2A H2BC14 SLC9A3 APEH FGF21 LINGO4 TMCO4 EGFL8 INAVA IL10 H3C11 APOM DBP SFTA2 H3C1 ZKSCAN8 FUT1 BTNL2 GDF15 H1-4 HOXC5 H2AC14 H3C3 HOXC6 CCNL2 LSM2 OR2B3 IL23R
